Paper: PMC11951703
Source: Rummagene, which extracts columns of genes from supplementary tables. Genes are given as human symbols even where the study used another organism, and not in the table's order.

Column: 13062_2025_Article_631.nxml-Table_1-Target; 13062_2025_631_MOESM2_ESM.xlsx-S5-Unnamed_1; 13062_2025_631_MOESM2_ESM.xlsx-S6-Table_S6_Sensitivity_Analysis_of_Colocalization_Results; 13062_2025_631_MOESM2_ESM.xlsx-S7-Table_S7_Knock-out_models_for_druggable_genes_identified_by_MR
Genes (18): ACADSB, ADD1, APEH, BRD9, CD244, CDKN2C, EGFL8, ESR2, FAM3B, HSD17B3, LCN8, LPAR5, LTF, NCF1, PNLIPRP2, SLITRK6, TCN2, TNFRSF1B

Column: 13062_2025_Article_631.nxml-Table_2-Target
Genes (13): ACADSB, ADD1, APEH, BRD9, CD244, FAM3B, LCN8, LPAR5, NCF1, PNLIPRP2, SLITRK6, TCN2, TNFRSF1B

Column: 13062_2025_Article_631.nxml-Table_3-Target
Genes (6): ACADSB, ADD1, APEH, FAM3B, NCF1, TNFRSF1B

Column: 13062_2025_631_MOESM2_ESM.xlsx-S3-Table_S3_All_results_of_proteome-wide_Mendelian_randomization_for_acute_kidney_injury_risk
Genes (1387): A1BG, A4GALT, A4GNT, ABHD10, ABLIM3, ACAA1, ACADM, ACADSB, ACAP2, ACAT1, ACAT2, ACE, ACOT13, ACP1, ACP5, ACP6, ACSF2, ACVRL1, ACYP2, ADAM22, ADAM23, ADAMTS5, ADAMTSL1, ADGRE2, ADGRF5, ADH1A, ADH1B, ADH1C, ADH4, ADH5, ADH6, ADH7, ADIPOQ, ADK, ADM2, AFM, AGFG1, AGRN, AGRP, AGT, AHSG, AIF1L, AKR1A1, AKR1B1, AKR1C3, AKR1C4, AKR7A2, AKR7A3, ALAD, ALCAM, ALDH1A1, ALDH2, ALDH3B1, ALDH6A1, ALDOB, ALDOC, ALKBH3, ALPG, AMBP, AMIGO2, AMY1A, AMY2A, AMY2B, ANG, ANGPT1, ANGPT2, ANGPTL1, ANGPTL3, ANGPTL4, ANKRD27, ANTXR1, ANTXR2, ANXA1, ANXA11, ANXA2, ANXA4, ANXA5, ANXA7, AOC1, AP1G2, APCS, APLP2, APMAP, APOA1, APOA4, APOA5, APOBEC3G, APOC1, APOC3, APOE, APOF, APOH, APOL1, APOL3, APP, APRT, ARF4, ARFIP1, ARG1, ARHGAP25, ARHGEF25, ARL3, ARSA, ARSB, ARSK, ART3, ART4, AS3MT, ASAH2, ASF1A, ASIP, ASL, ASPH, ASPN, ASPRV1, ASRGL1, ATOX1, ATP1B2, ATRN, ATXN3, AZGP1, B3GALT6, B3GAT3, B3GNT2, B3GNT8, B4GALT1, B4GALT2, B4GALT6, B4GALT7, BCAM, BCAT2, BCHE, BCL10, BDH2, BDNF, BET1L, BID, BIN1, BLVRB, BMP1, BMP7, BMPER, BOC, BOLA1, BOLA3, BPGM, BPHL, BPI, BPIFA2, BPIFB1, BPNT1, BRSK2, BST1, BTC, BTD, BTN3A3, BTNL8, C1QC, C1QL1, C1QTNF3, C1QTNF5, C1QTNF9, C1S, C1orf198, C4BPA, C5, C6, C7, C8G, C9, CA1, CA10, CA11, CA13, CA3, CA6, CA8, CACNA2D3, CACYBP, CADM1, CALCB, CALCOCO2, CAMK2D, CAPG, CAPN2, CASP3, CASS4, CAT, CBL, CBLN1, CBLN4, CBR1, CBR3, CCDC126, CCDC80, CCL11, CCL17, CCL19, CCL21, CCL22, CCL25, CCL7, CCL8, CCNH, CCS, CCT5, CD109, CD14, CD177, CD200, CD200R1, CD209, CD274, CD300A, CD300C, CD33, CD36, CD4, CD46, CD48, CD55, CD58, CD59, CD68, CD7, CD72, CD86, CD8A, CDCP1, CDH17, CDH5, CDKN1B, CDKN2D, CDNF, CDON, CEACAM8, CEL, CETN3, CFH, CFHR1, CFHR2, CFHR3, CFHR4, CFHR5, CFI, CFL2, CHAD, CHGB, CHI3L1, CHIT1, CHKB, CHL1, CHMP2B, CHRD, CHRDL2, CHST11, CHST12, CHST15, CHST4, CHST9, CILP2, CKMT1A, CLEC11A, CLEC12A, CLEC1B, CLEC3B, CLEC4C, CLIC5, CLMP, CLN5, CLPS, CLSTN1, CLSTN2, CMBL, CNDP1, CNN1, CNP, CNRIP1, CNTFR, CNTN1, CNTN2, CNTN4, CNTN5, COCH, COL10A1, COL15A1, COL18A1, COL1A1, COL2A1, COL3A1, COL6A1, COL6A2, COL6A3, COL9A1, COLEC11, COLEC12, COLGALT1, COMP, COMT, CP, CPA4, CPB1, CPB2, CPLX1, CPM, CPN2, CPNE1, CPOX, CPQ, CPXM1, CPZ, CR1, CR2, CRABP2, CREB3L4, CREG1, CRELD1, CRH, CRHBP, CRIPTO, CRISP2, CRISPLD2, CRLF1, CRNN, CROT, CRP, CRTAC1, CRTAM, CRYBB1, CRYZ, CSF1R, CSF2RB, CSGALNACT2, CSK, CST1, CST2, CST3, CST4, CST5, CST7, CTSD, CTSE, CTSF, CTSH, CTSS, CTSV, CTSZ, CX3CL1, CXCL1, CXCL10, CXCL11, CXCL12, CXCL16, CXCL6, CXCL9, CYB5A, CYB5D2, CYB5R2, CYTL1, DAPK2, DAPP1, DARS2, DBI, DBNL, DCLK1, DCTD, DCTPP1, DCXR, DDOST, DDX19B, DECR1, DEF6, DHX58, DKK1, DKK3, DLK1, DLK2, DLL4, DMKN, DNAJA4, DNAJB1, DNAJB11, DNAJB12, DNAJB14, DNAJB4, DNAJC10, DNAJC17, DNAJC27, DNAJC30, DNER, DPEP1, DPEP2, DPP7, DPT, DPY30, DSC2, DSG2, DTD1, DTD2, DTX3L, DTYMK, DUSP28, DUT, EBI3, ECHS1, ECI2, ECM1, EDAR, EDIL3, EFEMP1, EFNA5, EFNB2, EGF, EGFLAM, EGFR, EGLN1, EIF1AD, EIF2B1, ELMO1, EMILIN3, ENDOU, ENG, ENGASE, ENO2, ENO3, ENPEP, ENPP2, ENPP5, ENPP6, ENPP7, ENTPD1, ENTPD5, ENTPD6, EPB41, EPHA10, EPHA2, EPHA4, EPHA5, EPHB1, EPHB2, EPHB4, ERAP1, ERAP2, ERBB3, ERO1B, ESAM, ESD, ESM1, ESS2, EVA1C, F10, F11, F13B, F2, F5, F7, FABP2, FABP4, FAH, FAHD1, FAIM, FAM151A, FAM171B, FAM177A1, FAM20A, FAM20B, FAM3B, FAM3D, FAP, FAS, FASN, FBLN1, FBP1, FBP2, FCER2, FCGR2A, FCGR2B, FCGR3A, FCGR3B, FCN1, FCN2, FCN3, FCRL1, FCRL3, FCRL4, FCRL6, FCRLB, FER, FETUB, FGF2, FGFBP1, FGFBP3, FGFR1, FGFR3, FGG, FGL1, FGR, FH, FHIT, FIS1, FJX1, FKBP1B, FKBP4, FKBP7, FLRT2, FLRT3, FLT1, FLT4, FN1, FOLH1, FOLR2, FOLR3, FOXO3, FRZB, FSTL1, FSTL3, FSTL4, FSTL5, FUT3, FUT5, FUT8, GAA, GABARAPL2, GALNT16, GAPDH, GAS1, GAS6, GATM, GBP1, GBP2, GC, GCKR, GCLM, GDF15, GDI2, GFRA1, GFRA2, GFRAL, GGH, GGPS1, GHR, GKN2, GLB1, GLCE, GLIPR1, GLIPR2, GLO1, GLRX, GLRX2, GLRX3, GLTPD2, GLUL, GM2A, GMDS, GMPR, GNLY, GNMT, GNPDA1, GNPNAT1, GNPTG, GNRH2, GNS, GOLM1, GP1BA, GPC1, GPC5, GPC6, GPCPD1, GPNMB, GPT, GPX7, GRAMD1C, GREM2, GRHPR, GSN, GSR, GSS, GSTA1, GSTM1, GSTM3, GSTM4, GSTO1, GSTP1, GSTZ1, GUCA2B, GUK1, GUSB, GXYLT1, GZMA, GZMB, GZMK, GZMM, H6PD, HABP4, HADH, HAGH, HAPLN1, HAPLN4, HAVCR1, HAVCR2, HBQ1, HBZ, HDHD2, HDHD3, HEBP1, HEXB, HEXIM1, HEXIM2, HGD, HGF, HGFAC, HHIP, HIBCH, HINT1, HMGCS2, HMOX1, HNRNPAB, HP, HPCAL1, HPGDS, HPSE, HRG, HS6ST1, HS6ST3, HSD17B14, HSP90B1, HSPA13, HSPB1, HSPG2, HTATIP2, HTRA1, IBSP, ICAM1, ICAM4, ICAM5, ICOSLG, IDH1, IDI1, IDI2, IDO1, IDUA, IFI16, IFIT3, IFNAR1, IFNGR1, IFNLR1, IGDCC4, IGF1R, IGF2R, IGFALS, IGFBP1, IGFBP2, IGFBP3, IGFBP6, IGFBP7, IGFLR1, IGLL1, IGSF3, IGSF8, IHH, IL10RB, IL11RA, IL12B, IL12RB1, IL15RA, IL16, IL17RA, IL17RD, IL18R1, IL1R1, IL1R2, IL1RAP, IL1RN, IL22, IL22RA2, IL2RA, IL2RB, IL33R, IL5RA, IL6R, IL6ST, IL7R, INHBA, INHBB, INHBC, INPP5B, INSR, IRAK4, IRF2, ISG15, ISLR2, ISOC1, ITGA2, ITIH1, ITIH2, ITIH3, ITIH5, ITLN1, ITPA, ITPKA, IVD, JAG1, KCNAB2, KDR, KIAA1549L, KIRREL2, KL, KLB, KLK10, KLK11, KLK13, KLK14, KLK7, KLKB1, KNG1, KPNA2, KPNA6, KREMEN1, KRT1, KRT5, KYNU, LACRT, LAG3, LAMC2, LANCL1, LAP3, LBP, LCN1, LCP1, LCT, LDHB, LDHC, LDLRAP1, LEAP2, LECT2, LEFTY2, LEPR, LGALS2, LGALS3, LGALS3BP, LGMN, LGR4, LHB, LIFR, LIMA1, LINGO1, LIPN, LMAN2, LMAN2L, LOXL3, LPO, LRIG1, LRIG3, LRP11, LRP12, LRP4, LRP8, LRPAP1, LRRC15, LRRC32, LRRC4B, LRRC4C, LRRTM2, LRRTM4, LSAMP, LTF, LUM, LY75, LY9, LYPLAL1, LYVE1, LYZ, LZIC, MAGI2, MAN1A2, MAN1C1, MAN2B2, MANBA, MANEA, MANSC4, MAP1LC3A, MAP2K1, MAP3K3, MAPK12, MAPK3, MAPK8, MAPK9, MAPKAPK2, MAPRE1, MAPRE2, MATN2, MATN3, MATN4, MAX, MBL2, MCEE, MCEMP1, MCF2L, MCL1, MDGA1, MDGA2, MDH1, MDK, MET, METAP1, METTL24, MFAP2, MFAP4, MFGE8, MFNG, MGAT1, MGAT2, MGP, MIA, MINPP1, MLN, MMAB, MMP1, MMP10, MMP12, MMP16, MMP19, MMP2, MMP7, MMP8, MPG, MPO, MPPED2, MRC1, MRC2, MSMB, MSMP, MSR1, MST1, MTHFD1, MTHFD2, MTHFS, MTHFSD, MTRF1L, MUC16, MVD, MX1, MXRA7, MXRA8, MYBPC1, MYOC, MYZAP, NAAA, NADK, NAGK, NAGLU, NAGPA, NANS, NAPG, NCAM2, NCAN, NCF1, NDRG3, NDST1, NEGR1, NELL1, NEO1, NFASC, NFKB1, NHEJ1, NID1, NID2, NIT2, NLGN1, NMB, NME2, NME4, NNMT, NOG, NOTUM, NPDC1, NPL, NPNT, NPPA, NPPB, NPTX1, NPTX2, NPTXR, NPW, NQO1, NQO2, NRBP1, NRCAM, NRP1, NRP2, NRXN3, NSFL1C, NT5C, NT5C2, NT5C3A, NT5C3B, NT5DC3, NT5E, NT5M, NTF3, NTM, NTN1, NTN4, NTNG1, NTRK2, NTRK3, NUDCD3, NUDT1, NUDT12, NUDT2, NUDT5, NUDT9, OAF, OGN, OLA1, OLFM2, OLFML3, OLR1, OMD, OMG, OPCML, OSMR, OVCA2, OXT, P4HB, PAICS, PAM, PARK7, PARP1, PATE4, PAWR, PCBD1, PCBD2, PCDH10, PCDH9, PCNP, PCOLCE2, PCSK1, PCSK2, PCSK7, PCSK9, PCYOX1, PDCD1LG2, PDCD5, PDCD6, PDCD6IP, PDE4A, PDE5A, PDGFA, PDGFD, PDGFRA, PDGFRB, PDGFRL, PDHX, PDIA5, PDK1, PDLIM4, PDXK, PEAR1, PEBP1, PECR, PELO, PENK, PF4V1, PFKM, PGLS, PGLYRP2, PGM1, PGM2, PGP, PHPT1, PI3, PIANP, PIGR, PIK3CG, PILRA, PIP, PKDCC, PKM, PKP2, PLA2G12B, PLA2G2A, PLA2G7, PLA2R1, PLAT, PLAU, PLCG1, PLCG2, PLEK, PLEKHA1, PLEKHA7, PLG, PLOD2, PLTP, PLXNA1, PLXNA4, PLXNB2, PLXNC1, PLXND1, PMEL, PMM2, PMVK, PNKP, PNLIP, PNLIPRP1, PNLIPRP2, PNP, POFUT1, POFUT3, POGLUT1, POLI, POLM, POMC, POMGNT2, POR, POSTN, PPA1, PPA2, PPCS, PPIC, PPID, PPIE, PPIL1, PPP1R14A, PPP2R5A, PPT1, PRCP, PREP, PRG3, PRKCA, PRKCB, PRKCSH, PROC, PROK2, PROS1, PRPSAP2, PRSS27, PRSS3, PRSS57, PRSS8, PSAP, PSAPL1, PSAT1, PSG3, PSG4, PSG5, PSG7, PSG9, PSMB4, PSMD9, PTGDS, PTGES2, PTGFRN, PTGR1, PTHLH, PTK7, PTN, PTPRJ, PTPRS, PTPRU, PXDN, PYGL, PYY, QDPR, QPCT, QPCTL, QSOX2, RAB1A, RAB21, RAB22A, RAB31, RAB6B, RALB, RAP1GDS1, RARRES1, RARRES2, RBM17, RBP1, RBP4, RBP7, RCAN1, RCN1, RECQL, REG1A, REG1B, REG3A, REG3G, RELT, REN, RET, RETN, REXO2, RFESD, RFK, RGMA, RGMB, RGS18, RHOC, RIPK2, RMDN1, RNASE1, RNASE2, RNASE3, RNASE4, RNASE6, RNASET2, RNPEP, ROBO1, ROBO2, ROR1, ROR2, RPE, RPIA, RPN1, RRM2B, RSPO1, RSPO3, RSPO4, RTN4IP1, RTN4R, RTP4, S100A2, S100A4, S100A6, S100A7, SAA2, SAA4, SAR1A, SAT2, SBDS, SCARA5, SCARF2, SCG3, SCGB3A1, SCIN, SCO2, SCUBE1, SCUBE3, SDF2, SDF2L1, SDSL, SECTM1, SELE, SELL, SELP, SELPLG, SEMA3C, SEMA3E, SEMA3G, SEMA4A, SEMA4C, SEMA4D, SEMA5A, SEMA6A, SEMA6B, SEPSECS, SERPINA11, SERPINA12, SERPINA3, SERPINA4, SERPINA5, SERPINA9, SERPINB13, SERPINB4, SERPINB5, SERPINB8, SERPIND1, SERPINE1, SERPINE2, SERPING1, SERPINH1, SFRP1, SFRP4, SFTPB, SFTPD, SGK3, SH3BGRL2, SH3BGRL3, SH3BP2, SH3GLB2, SHANK3, SHBG, SHH, SIAE, SIGLEC12, SIGLEC14, SIGLEC5, SIGLEC6, SIGLEC7, SIGLEC9, SIRPA, SIRPB1, SIRPG, SLAMF6, SLAMF7, SLIT2, SLITRK1, SLITRK3, SLITRK5, SLITRK6, SLPI, SMAD1, SMAP1, SMOC1, SMOC2, SMPD1, SMPDL3A, SNAP29, SNCA, SNPH, SNUPN, SNX1, SNX8, SOD3, SORCS1, SORD, SPARCL1, SPATA20, SPHK1, SPINK1, SPINK2, SPINK4, SPINK5, SPINK6, SPINK7, SPINT1, SPINT2, SPINT3, SPOCK2, SPOCK3, SPON1, SPON2, SPP1, SRA1, SRGN, SRI, SRL, ST13, ST3GAL1, ST3GAL6, ST6GALNAC6, STAMBPL1, STARD5, STAT3, STAT6, STC1, STIM1, STX7, SULT1A3, SULT2A1, SUMO3, SVEP1, SWAP70, SYK, SYT11, TAC1, TAGLN, TAGLN2, TALDO1, TAPBPL, TAX1BP3, TBCB, TCEA2, TCL1A, TCN1, TCN2, TEC, TEK, TES, TESC, TF, TFF1, TFF3, TFPI, TFPI2, TG, TGFBI, TGFBR3, TGM2, TGM3, THBS1, THBS2, THBS3, THBS4, THG1L, THSD1, THYN1, TIE1, TIGIT, TIMD4, TIMP2, TIMP3, TIMP4, TINAGL1, TIRAP, TLL1, TLR1, TLR2, TLR3, TMEFF1, TMEM106A, TMEM106B, TMEM132A, TMEM132B, TMEM132C, TMEM132D, TMEM190, TMEM9, TNC, TNFAIP3, TNFAIP6, TNFAIP8, TNFRSF11B, TNFRSF17, TNFRSF19, TNFRSF1A, TNFRSF1B, TNFRSF21, TNFSF12, TNFSF13B, TNFSF14, TNFSF8, TP53I3, TPM4, TPP1, TPSAB1, TPSB2, TPST1, TPST2, TRDMT1, TREM2, TREML2, TRIL, TRIM3, TSG101, TSTD1, TWSG1, TXNDC12, TXNDC15, TXNDC5, TXNL4B, TYRO3, UBASH3B, UBE2C, UBE2F, UBLCP1, UBXN2B, UCMA, UGDH, UGT1A1, UGT1A6, ULK3, UNC5B, UNC5C, UNC5D, UPP1, UROD, UROS, USP15, USP8, UST, UXS1, VAT1, VEGFA, VEGFC, VIM, VIT, VNN2, VPS26A, VTA1, VTN, VWA1, VWA2, VWC2, VWF, WFDC1, WFDC2, WFDC5, WFIKKN1, WFIKKN2, WWOX, XPNPEP1, XRCC4, XXYLT1, YEATS4, YWHAB, ZFAND1

Column: 13062_2025_631_MOESM2_ESM.xlsx-S8-Table_S8_Detailed_information_on_relevant_targeted_drugs_and_assessment_of_drug-repurposing
Genes (8): ACADSB, ESR2, HSD17B3, LTF, NCF1, PNLIPRP2, TCN2, TNFRSF1B

Column: 13062_2025_631_MOESM2_ESM.xlsx-S9-Unnamed_5
Genes (93): ADORA1, ADORA2A, ADORA2B, ADORA3, ADRA1A, ADRA1B, ADRA1D, ADRA2A, ADRA2B, ADRA2C, AGTR1, ATP4A, AVPR1A, AVPR1B, AVPR2, DRD1, EPOR, FGF1, GABRA1, GABRA2, GABRA3, GABRA4, GABRA5, GABRA6, GABRB1, GABRB2, GABRB3, GABRD, GABRE, GABRG1, GABRG2, GABRG3, GABRP, GABRQ, GLRA1, GSK3A, GSK3B, GUCY1B1, HMGCR, HRH2, IMPA1, INSR, KCNK10, KCNK18, KCNK2, KCNK3, KCNK9, MC1R, MC3R, MET, MTNR1A, MTNR1B, NPC1L1, NPR1, NR3C2, PDE10A, PDE1A, PDE1B, PDE1C, PDE2A, PDE3A, PDE3B, PDE4A, PDE4B, PDE4C, PDE4D, PDE5A, PDE6A, PDE6B, PDE6C, PDE6D, PDE6G, PDE6H, PDE7A, PDE7B, PDE8A, PDE8B, PDE9A, PPIA, PTGER1, PTGER2, PTGS1, PTGS2, SERPINC1, SERPING1, SLC12A1, SLC5A2, TNNC1, TNNI3, TNNT2, TP53, VDR, XDH
